Paper: PMC11711660
Gene lists read by software from the paper's tables and supplementary files (Rummagene). Names were converted to human gene symbols, whatever the organism studied; row order is not kept.

Column: 41431_2024_1703_MOESM1_ESM.pdf-2-Gene
Genes (8): CC2D2A, CEP120, CEP290, CPLANE1, INPP5E, PIBF1, TCTN1, TMEM67
